Paper: PMC8017877
Source: Rummagene, which extracts columns of genes from supplementary tables. Genes are given as human symbols even where the study used another organism, and not in the table's order.

Column: 12935_2021_1894_MOESM2_ESM.xlsx-S3-Table_S3_The_list_of_splicing_factor_SF_genes
Caption: the association between AS events and overall survival (OS) of HCC patients (Additonal file **2**)  Additional file 2: Table S1. Univariate Cox regression analysis between AS events and survial. Table S2. Formula prognostic signature of HCC. Table S3. The list of splicing factor (SF) genes. Table S4. Results of correlation between AS events and SFs
Genes (397): ACIN1, AGGF1, ALYREF, AQR, ARGLU1, BAG2, BCAS1, BCAS2, BUB3, BUD13, BUD31, C1QBP, C9orf78, CACTIN, CCAR1, CCAR2, CCDC12, CCNQ, CD2BP2, CDC40, CDC5L, CDK10, CDK11A, CDK12, CELF1, CELF2, CELF3, CELF4, CELF5, CELF6, CFAP20, CHERP, CIRBP, CLASRP, CLK1, CLK2, CLK3, CLK4, CLNS1A, CPSF6, CRNKL1, CSN3, CTNNBL1, CWC15, CWC22, CWC25, CWC27, DDX1, DDX17, DDX18, DDX19A, DDX19B, DDX20, DDX21, DDX23, DDX27, DDX39A, DDX39B, DDX3X, DDX3Y, DDX41, DDX42, DDX46, DDX5, DDX50, DDX6, DHX15, DHX16, DHX30, DHX34, DHX35, DHX36, DHX38, DHX40, DHX57, DHX8, DHX9, DNAJC6, DNAJC8, EEF1A1, EFTUD2, EIF2S2, EIF3A, EIF4A3, ELAVL1, ELAVL2, ELAVL3, ELAVL4, ESS2, FAM32A, FAM50A, FAM50B, FMR1, FRA10AC1, FRG1, FUBP1, FUBP3, FUS, GEMIN2, GEMIN5, GPATCH1, GPATCH11, GPATCH3, GPATCH8, GPKOW, GRSF1, HNRNPA0, HNRNPA1, HNRNPA2B1, HNRNPA3, HNRNPAB, HNRNPC, HNRNPCL1, HNRNPD, HNRNPDL, HNRNPF, HNRNPH1, HNRNPH2, HNRNPH3, HNRNPK, HNRNPL, HNRNPLL, HNRNPM, HNRNPR, HNRNPU, HNRNPUL1, HNRNPUL2, HSPA1A, HSPA1B, HSPA5, HSPA8, HSPB1, HTATSF1, IGF2BP3, IK, ILF2, ILF3, INTS1, INTS3, INTS4, INTS5, INTS6, INTS6L, INTS7, ISY1, JUP, KHDRBS1, KHDRBS3, KHSRP, KIN, LENG1, LSM1, LSM10, LSM2, LSM3, LSM4, LSM5, LSM6, LSM7, LSM8, LUC7L, LUC7L2, LUC7L3, MAGOH, MATR3, MBNL1, MBNL2, MBNL3, MFAP1, MFSD11, MOV10, MSI1, MSI2, MTREX, MYEF2, NAA38, NCBP1, NCBP2, NCBP3, NELFE, NKAP, NONO, NOSIP, NOVA1, NOVA2, NRIP2, NSRP1, NUDT21, NUMA1, PABPC1, PAXBP1, PCBP1, PCBP2, PCBP3, PCBP4, PDCD7, PHF5A, PLRG1, PNN, PPIE, PPIG, PPIH, PPIL1, PPIL2, PPIL3, PPIL4, PPM1G, PPP1CA, PPP1R8, PPWD1, PQBP1, PRCC, PRMT5, PRP4K, PRPF18, PRPF19, PRPF3, PRPF31, PRPF38A, PRPF38B, PRPF39, PRPF4, PRPF40A, PRPF40B, PRPF6, PRPF8, PSEN1, PSIP1, PTBP1, PTBP2, PTBP3, PUF60, QKI, RACK1, RALY, RALYL, RAVER1, RAVER2, RBBP6, RBFOX2, RBM10, RBM14, RBM15, RBM15B, RBM17, RBM22, RBM23, RBM25, RBM26, RBM27, RBM3, RBM39, RBM4, RBM42, RBM45, RBM47, RBM4B, RBM5, RBM7, RBM8A, RBMS1, RBMX, RBMX2, RBMXL1, RBMXL2, RNF113A, RNF20, RNF213, RNF34, RNF40, RNPC3, RNPS1, SAP18, SAP30BP, SART1, SDE2, SEC31B, SF1, SF3A1, SF3A2, SF3A3, SF3B1, SF3B2, SF3B3, SF3B4, SF3B5, SF3B6, SFPQ, SLU7, SMN1, SMNDC1, SMU1, SNIP1, SNRNP200, SNRNP25, SNRNP27, SNRNP35, SNRNP40, SNRNP48, SNRNP70, SNRPA, SNRPA1, SNRPB, SNRPB2, SNRPC, SNRPD1, SNRPD2, SNRPD3, SNRPE, SNRPF, SNRPG, SNRPN, SNU13, SNURF, SNW1, SPEN, SREK1, SRPK1, SRPK2, SRPK3, SRRM1, SRRM2, SRRT, SRSF1, SRSF10, SRSF11, SRSF12, SRSF2, SRSF3, SRSF4, SRSF5, SRSF6, SRSF7, SRSF8, SRSF9, SSB, STEEP1, SUGP1, SYF2, SYNCRIP, TAF15, TCERG1, TFIP11, THOC1, THOC2, THOC3, THOC5, THOC6, THOC7, THRAP3, TIA1, TIAL1, TNPO1, TOE1, TOP1MT, TOPORS, TRA2A, TRA2B, TRIM24, TRIR, TTC14, TXNL4A, U2AF1, U2AF1L4, U2AF2, U2SURP, UBL5, USP39, VIRMA, WBP11, WBP4, WDR77, WDR83, WTAP, XAB2, YBX1, YBX3, YJU2, YJU2B, ZBTB35, ZC3H11A, ZC3H13, ZC3H18, ZC3H4, ZC3HAV1, ZCCHC10, ZCCHC8, ZCRB1, ZFR, ZMAT2, ZMAT5, ZMYM3, ZNF207, ZNF326, ZNF346, ZNF830, ZRSR2

Column: 12935_2021_1894_MOESM2_ESM.xlsx-S4-Table_S4_Results_of_correlation_between_AS_events_and_SFs
Genes (106): ACIN1, ALYREF, BUD31, CCAR1, CCDC12, CELF2, CLK2, CPSF6, CWC22, CWC27, DDX39B, DHX15, DHX34, DHX9, EIF2S2, EIF3A, FUBP1, FUS, GPATCH8, GRSF1, HNRNPA0, HNRNPA1, HNRNPA2B1, HNRNPA3, HNRNPC, HNRNPD, HNRNPDL, HNRNPH1, HNRNPH3, HNRNPL, HNRNPLL, HNRNPM, HNRNPR, HNRNPU, HNRNPUL1, ILF3, ISY1, KHDRBS1, KHSRP, LSM2, LSM7, LSM8, LUC7L3, MSI2, NCBP1, NCBP2, NOSIP, PCBP1, PNN, PPIH, PPM1G, PQBP1, PRP4K, PRPF31, PRPF38A, PRPF38B, PRPF39, PRPF40A, PTBP1, PTBP3, RALY, RAVER1, RBM14, RBM17, RBM39, RBM5, RBMX, RNF34, RNF40, RNPS1, SF3B1, SFPQ, SMNDC1, SNRNP200, SNRNP35, SNRNP40, SNRPA, SNRPB, SNRPB2, SNRPD1, SNRPD2, SNRPE, SNRPF, SNRPG, SNU13, SREK1, SRPK1, SRRT, SRSF1, SRSF10, SRSF11, SRSF2, SRSF3, SRSF9, TCERG1, THOC2, THOC5, TIA1, TRA2B, U2AF2, U2SURP, UBL5, WDR77, YBX3, ZC3H4, ZNF207
